Paper: PMC12174446
Source: Rummagene, which extracts columns of genes from supplementary tables. Genes are given as human symbols even where the study used another organism, and not in the table's order.

Column: fcvm-12-1511415.nxml-Table_3-Gene_name
Genes (20): NFKBIZ ERRFI1 FBXO32 EXTL1 SERPINA3 SOX4 CD163 CSRNP1 WDR62 MAP3K8 OSMR HAND2 SLA KDM2B RASSF10 VWC2 ACE MYC RCOR2 CLEC4E
